Paper: PMC11549447 (part 2 of 4)
Gene lists read by software from the paper's tables and supplementary files (Rummagene). Names were converted to human gene symbols, whatever the organism studied; row order is not kept.

Column: 44319_2024_250_MOESM3_ESM.xlsx-Details-Unnamed_21
Genes (1623): A2M AAAS AAGAB AAMP AAR2 AARS2 ABCA13 ABCC5 ABCD3 ABCE1 ABCF1 ABCF2 ACAA1 ACAA2 ACADM ACADSB ACAP2 ACAT1 ACAT2 ACBD3 ACLY ACO1 ACOT7 ACP1 ACSL3 ACSL4 ACTB ACTBL2 ACTC1 ACTL6A ACTN1 ACTN4 ACTR1A ACTR1B ADAMTS1 ADAR ADD3 ADH5 ADNP ADPGK ADRM1 ADSL ADSS2 AFG2A AFTPH AGK AGL AGPS AHCY AHCYL1 AHSA1 AHSG AIFM1 AIMP1 AIMP2 AKAP11 AKAP13 AKAP8 AKAP8L AKAP9 ALB ALDH16A1 ALDH18A1 ALDH3A2 ALDH9A1 ALDOA ALYREF AMOT ANK2 ANKEF1 ANKFY1 ANKHD1 ANKRD17 ANKRD28 ANKRD39 ANKS1A ANP32E ANXA2 AP1G1 AP1M1 AP2A1 AP2B1 AP2M1 AP2S1 AP3B1 AP3M1 API5 APOB ARAF ARCN1 ARGLU1 ARHGAP17 ARHGAP21 ARHGAP35 ARHGEF1 ARHGEF10 ARHGEF12 ARHGEF18 ARHGEF2 ARID1A ARIH1 ARIH2 ARL8B ARMC6 ARPC1A ARPC1B ARPC2 ARPC3 ASCC3 ASNS ATG16L1 ATG5 ATP1A1 ATP1B3 ATP2A1 ATP2A2 ATP5F1A ATP5F1B ATP5F1C ATP5ME ATP5MF ATP5MK ATP5PB ATP5PD ATP5PO ATP6V1A ATP6V1H ATR ATRX ATXN10 ATXN2 AURKB BABAM1 BAIAP2L1 BAZ1A BCAP31 BCAS2 BCKDK BCLAF1 BLM BLMH BLTP2 BLVRA BMS1 BOD1L1 BOP1 BRCA2 BRD2 BRD7 BRI3BP BRIX1 BTAF1 BTBD1 BUB1B BUB3 BUD31 BYSL C19orf25 C19orf53 C1QA C1QB C1QBP C1orf35 C4A C8orf33 CACTIN CAD CALU CAMK2G CAMSAP3 CAND1 CAP1 CAP2 CAPN1 CAPN2 CAPRIN1 CAPZA1 CASC3 CASP7 CASP8 CBLL1 CBX1 CBX3 CBX4 CCAR1 CCAR2 CCDC12 CCDC124 CCDC22 CCDC47 CCDC8 CCDC86 CCDC88A CCDC93 CCNT1 CCT2 CCT3 CCT4 CCT5 CCT6A CCT7 CCT8 CD2BP2 CDC16 CDC25C CDC27 CDC37 CDC40 CDC42 CDC42BPB CDC5L CDC73 CDK1 CDK12 CDK5 CECR2 CENPF CENPV CEP290 CEP350 CEP70 CHCHD3 CHD1 CHD4 CHERP CHTOP CIAO1 CIAO2B CIP2A CIRBP CKAP4 CKAP5 CKB CLASP2 CLCC1 CLIC1 CLIC4 CLINT1 CLK4 CLPTM1L CLPX CLTA CLTB CLTC CMAS CNBP CNIH4 CNOT1 CNOT10 CNOT11 CNOT7 CNOT8 CNP COIL COMMD3 COMT COPA COPB1 COPB2 COPE COPG1 COPS2 COPS4 COPS6 COPS8 COPZ1 COX5A COX5B COX6A1 COX6C COX7A2 COX7C COXFA4 CPNE3 CPSF1 CPSF2 CPSF3 CPSF4 CPSF6 CPSF7 CPT1A CPVL CRNKL1 CSDE1 CSNK2A1 CSNK2A2 CSNK2B CSTF1 CTBP1 CTNNB1 CTNNBL1 CTPS1 CTPS2 CTR9 CUL1 CUL2 CUL4A CWC15 CWC22 CWC25 CYB5B CYC1 CYFIP1 CYFIP2 DAP3 DAZAP1 DBN1 DCAF1 DCAF5 DCAF7 DCD DCP1A DDAH2 DDB1 DDOST DDX1 DDX17 DDX18 DDX19A DDX19B DDX20 DDX21 DDX23 DDX24 DDX39A DDX3X DDX41 DDX42 DDX46 DDX47 DDX5 DDX50 DDX52 DDX56 DDX6 DEK DERL1 DGCR8 DHX15 DHX16 DHX30 DHX36 DHX38 DHX40 DHX57 DHX9 DICER1 DIDO1 DIS3 DLG5 DLGAP5 DNAAF10 DNAH9 DNAJA1 DNAJA2 DNAJA3 DNAJB11 DNAJB6 DNAJC10 DNAJC21 DNAJC7 DNM2 DNMT1 DOCK11 DOCK4 DOCK7 DPM1 DPP9 DPY30 DRG1 DSC1 DSG1 DSG2 DST DTNA DUS3L DYM DYNC1H1 DYNC1LI1 DYNC1LI2 DYNC2H1 DYNLL1 E2F7 EARS2 EBNA1BP2 ECPAS ECT2 EDC3 EDC4 EDRF1 EEF1A1 EEF1A2 EEF1D EEF1G EEF2 EFTUD2 EIF1AX EIF2A EIF2AK2 EIF2S1 EIF2S2 EIF3A EIF3C EIF3D EIF3E EIF3F EIF3G EIF3I EIF3J EIF3K EIF3M EIF4A1 EIF4A3 EIF4B EIF4E EIF4G2 EIF4G3 EIF4H EIF5 EIF5A EIF5B EIF6 ELAC2 ELMO2 ELOA ELOB ELOC ELP1 ELP3 ELP5 EMC1 EMC6 EMD ENO1 ENTR1 ENY2 EP300 EPB41 EPB41L2 EPB41L3 EPHX2 EPPK1 EPRS1 ERC1 ERGIC3 ERH ERLEC1 ERLIN2 ESS2 ESYT1 ETFA EWSR1 EXD2 EXOC4 EXOC6 EXOSC1 EXOSC10 EXOSC6 FABP5 FAF2 FAHD2A FAM120A FAM133B FAM162A FAM32A FAM91A1 FAR1 FARSA FARSB FASN FAU FBL FBP1 FDPS FEN1 FIP1L1 FKBP4 FKBP5 FLG2 FLII FLNA FLNC FMR1 FOXP4 FPGS FRG1 FSCN1 FTSJ1 FTSJ3 FUBP3 FXR1 G3BP1 G3BP2 GADD45GIP1 GAK GALK1 GAPDH GAR1 GART GATAD2A GATAD2B GATD3 GCN1 GDI2 GEMIN4 GEMIN6 GET4 GFM1 GID8 GIGYF2 GLG1 GMFB GMPPB GMPS GNL3 GNL3L GOLGA3 GOLIM4 GPATCH2L GPD1L GPN1 GRN GRSF1 GRWD1 GSPT2 GSTO1 GSTP1 GTF2B GTF2H2C GTF2I GTF3C3 GTF3C4 GTF3C5 GTPBP4 GYS1 H1-10 H1-2 H2AC12 H2AC8 H2AZ2 H2BC21 HACD3 HACL2 HADHA HADHB HAT1 HAX1 HBA1 HBB HBS1L HDAC1 HDAC2 HDAC3 HDDC2 HDX HEATR1 HECTD1 HECTD3 HELLS HELZ HERC1 HGF HGH1 HINT1 HK1 HK2 HLA-A HMCES HMGB1 HMGN2 HMX3 HNRNPLL HNRNPUL1 HNRNPUL2 HOMER1 HOMER2 HOMER3 HOOK1 HOXA5 HP1BP3 HPRT1 HPX HRNR HSD17B10 HSD17B12 HSP90AA1 HSP90AB1 HSP90B1 HSPA14 HSPA1A HSPA2 HSPA4L HSPA5 HSPA8 HSPA9 HSPD1 HSPH1 HTATSF1 HUWE1 IARS1 IDH2 IDH3A IDH3B IDH3G IDI1 IFRD1 IGF2BP1 IGF2BP2 IGF2BP3 IGF2R IK ILF2 ILK ILKAP IMMT IMP3 IMPDH2 INA INPP4A INTS3 IPO4 IPO5 IPO7 IPO8 IPO9 IQGAP1 IRS4 ISY1 ITCH ITPA IVNS1ABP JAK1 JAKMIP2 JUP KCTD9 KEAP1 KHDRBS1 KHSRP KIF16B KIF1B KIF21A KIF2A KIF4A KIF5B KIFBP KLC2 KLC3 KLC4 KNTC1 KPLCE KPNA1 KPNA2 KPNA3 KPNA4 KPNB1 KPRP KRI1 KRR1 KRT1 KRT10 KRT14 KRT17 KRT18 KRT5 KRT77 KRT9 KTN1 LARP1B LARP4 LARP4B LARP7 LARS1 LARS2 LAS1L LBR LDHA LDHB LENG8 LGALS3 LIG3 LIMD1 LIMS1 LIN28B LLPH LMAN2 LMF2 LMO7 LONP1 LONRF2 LPCAT1 LRATD2 LRCH3 LRPPRC LRRC1 LRRC47 LRRC59 LRWD1 LSM12 LTA4H LTN1 LTV1 LUC7L LUC7L2 LUC7L3 LYAR LYPLA2 MACF1 MAD2L1 MAEA MAGED1 MAGED2 MAGOHB MAP1B MAP4K4 MAP7 MAP7D1 MARK3 MAT1A MAT2A MBD3 MCCC1 MCM2 MCM3 MCM4 MCM5 MCM6 MCM7 MDC1 MDN1 MED16 MED19 MED22 MEN1 METAP2 MFAP1 MGA MID1 MIF MKRN2 MLF2 MLLT11 MMS19 MOGS MOV10 MPDU1 MRE11 MRI1 MRM3 MRPL1 MRPL10 MRPL11 MRPL12 MRPL13 MRPL15 MRPL18 MRPL21 MRPL23 MRPL24 MRPL27 MRPL3 MRPL30 MRPL33 MRPL38 MRPL39 MRPL4 MRPL40 MRPL41 MRPL44 MRPL45 MRPL46 MRPL47 MRPL48 MRPL49 MRPL50 MRPL53 MRPL55 MRPL57 MRPL58 MRPS12 MRPS14 MRPS16 MRPS18B MRPS2 MRPS21 MRPS22 MRPS23 MRPS25 MRPS27 MRPS28 MRPS31 MRPS34 MRPS35 MRPS5 MRPS7 MRPS9 MRTO4 MSH2 MSH6 MST1 MSTO1 MT-ATP6 MT-CO2 MTA1 MTA2 MTHFD1 MTHFD1L MTMR14 MTMR3 MTMR6 MTREX MYBBP1A MYCBP MYH10 MYH14 MYH15 MYH9 MYL12A MYL6 MYL6B MYO18A MYO1C MYO1D NAA15 NAA25 NACA NAE1 NAIP NAMPT NAP1L1 NAP1L4 NARS1 NASP NAXE NCAPG NCAPH NCBP1 NCBP3 NCOA5 NDC1 NDUFA10 NDUFA3 NDUFA5 NDUFA8 NDUFAB1 NDUFAF4 NDUFB10 NDUFB11 NDUFB2 NDUFB4 NDUFB7 NDUFS1 NDUFS2 NDUFS3 NDUFS4 NDUFS5 NDUFS7 NDUFV2 NEDD8 NEFL NEFM NELFB NELFE NEURL4 NF1 NFXL1 NKAP NKIRAS2 NKRF NLE1 NMD3 NME2 NOB1 NOC2L NOL10 NOL11 NOL6 NOLC1 NOM1 NOMO2 NONO NOP14 NOP2 NOP56 NOP58 NOSIP NPEPPS NPLOC4 NPM1 NRAP NRBP1 NSF NSRP1 NSUN2 NT5C2 NT5DC2 NTPCR NUB1 NUCLEOLIN NUDC NUDT21 NUP107 NUP133 NUP153 NUP155 NUP160 NUP188 NUP205 NUP214 NUP37 NUP62 NUP85 NUP93 NUP98 NVL NXF1 OAT OBI1 OCIAD1 OCRL OGA OPA1 ORC5 OSBPL8 OSTC OTUB1 OTUD4 OXA1L P4HB PABPN1 PAF1 PAFAH1B1 PAICS PANK4 PAPSS1 PAPSS2 PARP1 PAXBP1 PCID2 PCNA PCYT1A PDCD11 PDCD5 PDE12 PDHA1 PDHB PDIA3 PDIA6 PDK1 PDS5A PDS5B PDXDC1 PELO PFAS PFKFB2 PFKFB3 PFKL PFKM PGAM5 PGD PGK1 PGLS PGM3 PGP PGRMC1 PHB1 PHF3 PHF5A PHF6 PHGDH PHLDB2 PIK3R2 PIK3R4 PIN1 PITPNA PITPNB PITRM1 PJA1 PKM PLAA PLPBP PLRG1 PLS1 PLS3 PMPCB PNMA2 PNN PNO1 POLA1 POLA2 POLD1 POLD3 POLDIP3 POLR1A POLR1B POLR1C POLR1G POLR2A POLR2B POLR2C POLR2E POLR2H POLR2I POLR2K POLR2L POLRMT POM121 POP4 POR PPID PPIE PPIG PPIH PPIL1 PPIL2 PPIL3 PPIL4 PPM1B PPP1CA PPP1CC PPP1R12A PPP2CA PPP2R1A PPP2R5D PPP4R1 PPP4R2 PPP4R3A PPP5C PPP6C PPP6R1 PPP6R3 PRDX1 PRDX2 PRDX3 PRDX6 PRKCSH PRKDC PRMT1 PRMT3 PRMT5 PRMT7 PRPF19 PRPF3 PRPF31 PRPF38A PRPF38B PRPF4 PRPF40A PRPF6 PRPF8 PRPH PRPS1 PRPSAP1 PRPSAP2 PRRC2A PRRC2B PRRC2C PSIP1 PSMA4 PSMA5 PSMA6 PSMB2 PSMC1 PSMC2 PSMC4 PSMC5 PSMD1 PSMD10 PSMD11 PSMD12 PSMD13 PSMD14 PSMD2 PSMD3 PSMD4 PSMD7 PSMD8 PSMG1 PSPC1 PTCD3 PTS PURA PWP1 PWP2 PXDN PYCR1 PYCR2 PYCR3 PYM1 PYROXD1 QPCT QPCTL R3HDM1 RAB10 RAB11A RAB14 RAB1A RAB1B RAB3GAP1 RAB3GAP2 RAB5C RAB9A RAC1 RACK1 RAD21 RAD50 RAE1 RAI14 RALA RALY RANBP1 RANBP2 RANGAP1 RAP1GDS1 RARS1 RBBP4 RBBP6 RBBP7 RBFOX1 RBM14 RBM15 RBM15B RBM17 RBM22 RBM25 RBM26 RBM27 RBM3 RBM34 RBM39 RBM4 RBM5 RBM6 RBM8A RBMS1 RBMX RBX1 RCC1 RCL1 RCN1 RCN2 RDH11 RECQL RELCH RFC1 RFC2 RFC3 RFC4 RFC5 RHOA RIC8A RIF1 RING1 RIOK1 RNF138 RNF2 RNF40 RNH1 RNPEP RNPS1 RO60 ROCK1 RP1 RP9 RPA1 RPA3 RPAP2 RPAP3 RPL10 RPL10A RPL11 RPL12 RPL13 RPL13A RPL14 RPL15 RPL17 RPL18 RPL18A RPL19 RPL21 RPL22 RPL23 RPL23A RPL24 RPL26 RPL26L1 RPL27 RPL27A RPL28 RPL29 RPL3 RPL30 RPL31 RPL32 RPL34 RPL35 RPL35A RPL36 RPL36A RPL36AL RPL37 RPL37A RPL38 RPL4 RPL5 RPL6 RPL7 RPL7A RPL8 RPL9 RPLP0 RPLP1 RPLP2 RPN1 RPN2 RPRD1A RPRD2 RPS10 RPS11 RPS12 RPS13 RPS14 RPS15 RPS15A RPS16 RPS17 RPS18 RPS19 RPS2 RPS20 RPS21 RPS23 RPS24 RPS25 RPS26 RPS27 RPS27A RPS27L RPS28 RPS29 RPS3 RPS3A RPS4X RPS5 RPS7 RPS8 RPS9 RPSA RRBP1 RRP1 RRP12 RRP15 RRP1B RRP8 RSL1D1 RSRC1 RSRC2 RTCB RTF1 RTF2 RTN3 RTRAF RUSC2 RUVBL1 RUVBL2 S100A8 S100A9 SAE1 SAFB SAFB2 SAMHD1 SAP18 SARNP SART1 SART3 SATB2 SBDS SBF1 SCAF4 SCD SCFD1 SCYL2 SDE2 SDF4 SDHA SEC11A SEC13 SEC16A SEC22B SEC23A SEC24C SEC31A SEC61B SECISBP2 SENP3 SERBP1 SERPINH1 SF1 SF3A2 SF3B1 SF3B2 SF3B3 SF3B4 SF3B5 SF3B6 SFXN1 SHMT1 SHMT2 SHPK SHROOM3 SIPA1L2 SKA1 SKIC3 SKP1 SLAIN1 SLAIN2 SLC1A5 SLC25A10 SLC25A11 SLC25A12 SLC25A13 SLC25A3 SLC25A4 SLC25A5 SLC25A6 SLC2A1 SLC38A5 SLC3A2 SLFN11 SLIRP SLIT2 SLITRK5 SLTM SLU7 SMARCA4 SMARCA5 SMARCAD1 SMARCC1 SMARCC2 SMARCE1 SMC2 SMC3 SMC4 SMPD4 SMU1 SNAP29 SND1 SNRNP27 SNRNP40 SNU13 SNX27 SNX9 SOAT1 SORT1 SPAG9 SPART SPEN SPIN1 SPIN2A SPOUT1 SPRR2A SPTAN1 SPTBN1 SRP14 SRP19 SRP54 SRP68 SRP72 SRPK1 SRPRA SRPRB SRRM2 SRRT SRSF1 SRSF10 SRSF11 SRSF2 SRSF3 SRSF4 SRSF5 SRSF6 SRSF7 SRSF9 SSB SSBP1 SSR1 SSR3 SSR4 SSRP1 SSU72 STAG2 STAT3 STAU1 STEEP1 STK25 STK3 STK38L STOML2 STRAP STT3A STUB1 STXBP2 SUCLG1 SUCLG2 SUGP2 SUGT1 SUMO1 SUN2 SUPT16H SUPT6H SYNCRIP TAB1 TAB2 TAB3 TACC3 TACO1 TAF15 TAF4 TAGLN2 TARDBP TARS1 TARS3 TBC1D23 TBK1 TBL2 TBL3 TCAF1 TCEAL2 TCF25 TCOF1 TECR TES TET2 TEX10 TGM3 THOC2 THOC3 THOC6 TIA1 TIMM13 TIMM44 TIMM50 TJP2 TLE1 TLE3 TLE5 TM9SF3 TMCO1 TMED10 TMED2 TMED9 TMEM109 TMEM33 TMEM97 TMPO TMX1 TMX2 TNPO1 TNRC6A TNRC6B TOE1 TOMM20 TOMM22 TOMM34 TOMM70 TOP1 TOP2B TPI1 TPP2 TRA2A TRA2B TRAM1 TRAP1 TRAPPC3 TRAPPC8 TRIM21 TRIM25 TRIM27 TRIM28 TRIP12 TRIP13 TRIR TRMT1 TRMT10C TRMT112 TRMT13 TRMT6 TSLIG3A TSNAX TSR1 TTC27 TTC38 TTC4 TTC9C TTF2 TTK TUBA1A TUBA1C TUBA4A TUBB TUBB2A TUBB2B TUBB3 TUBB4B TUBB6 TUBG1 TUBGCP6 TUFM TXNDC17 TXNDC9 U2AF1 U2AF2 U2SURP UBA1 UBA52 UBAP2L UBE2E1 UBE2I UBE2M UBE2O UBE2S UBE2Z UBE3A UBE3C UBL5 UBN2 UBR4 UBR5 UCHL1 UCK2 UFL1 UFSP2 UGDH UHRF1 ULK4 UMPS UNC45A UPF1 UPF3B UQCRC1 UQCRC2 UQCRFS1 USP10 USP14 USP15 USP22 USP39 USP48 USP5 USP7 USP9X UTP18 UTP4 VAPA VARS1 VCP VCPIP1 VDAC1 VDAC2 VIRMA VPS16 VPS25 VPS26A VPS33B VPS35 VPS45 VRK1 VTA1 VTN VWA8 WARS1 WDHD1 WDR1 WDR18 WDR26 WDR3 WDR33 WDR41 WDR43 WDR48 WDR6 WDR70 WDR75 WDR77 WDR82 WDR83 WDTC1 WIZ WNK1 WRN WRNIP1 XRN1 XRN2 YBX1 YBX3 YIPF5 YLPM1 YME1L1 YTHDC1 YTHDC2 YTHDF2 ZBTB2 ZC3H11A ZC3H13 ZC3H14 ZC3H15 ZC3H18 ZC3H4 ZC3HAV1 ZCCHC8 ZDBF2 ZFR ZMAT2 ZMPSTE24 ZMYM1 ZMYM2 ZMYM3 ZNF296 ZNF326 ZNF598 ZNF638 ZNF639 ZRANB2

Column: 44319_2024_250_MOESM3_ESM.xlsx-Details-Unnamed_22
Genes (1638): A2M AAAS AAGAB AARS2 AARSD1 ABCA13 ABCC5 ABCD3 ABCF1 ABCF2 ACAA1 ACAA2 ACAD11 ACADM ACADSB ACAP2 ACAT1 ACAT2 ACBD3 ACLY ACO1 ACOT7 ACP1 ACSL3 ACSL4 ACTB ACTBL2 ACTC1 ACTL6A ACTN1 ACTN4 ACTR1A ACTR1B ADAMTS1 ADAR ADD1 ADH5 ADNP ADPGK ADRM1 ADSL ADSS2 AFG2A AFTPH AGK AGO2 AGPS AHCY AHCYL1 AHSA1 AHSG AIFM1 AIMP1 AIMP2 AKAP11 AKAP13 AKAP17A AKAP8 AKAP8L AKAP9 ALB ALDH16A1 ALDH18A1 ALDH3A2 ALDH9A1 ALDOA ALYREF AMOT ANK2 ANKEF1 ANKFY1 ANKHD1 ANKRD17 ANKRD28 ANKRD39 ANLN ANP32E ANXA2 AP1G1 AP1M1 AP2A1 AP2B1 AP2M1 AP2S1 AP3B1 AP3M1 API5 APOB ARCN1 ARF1 ARGLU1 ARHGAP21 ARHGEF1 ARHGEF10 ARHGEF12 ARHGEF2 ARIH1 ARMC6 ARPC1A ARPC1B ARPC3 ARPC5L ASCC3 ASNS ATG16L1 ATP13A1 ATP1A1 ATP1B3 ATP2A1 ATP2A2 ATP5F1A ATP5F1B ATP5F1C ATP5ME ATP5MF ATP5MK ATP5PB ATP5PD ATP5PF ATP5PO ATP6V1A ATP6V1H ATR ATRX ATXN10 ATXN2 AUP1 AURKB B2M BAG2 BAIAP2L1 BANF1 BAZ1A BBS7 BCAP31 BCAS2 BCCIP BCLAF1 BCOR BIRC6 BLVRA BMS1 BOD1L1 BOP1 BRCA2 BRCC3 BRD2 BRD7 BRI3BP BRIX1 BTBD1 BUB1B BUB3 BUD31 C17orf75 C1QA C1QB C1QBP C1orf35 C3 C4A C8orf33 CACTIN CAD CALU CAMSAP3 CAND1 CAP1 CAPN1 CAPN2 CAPNS1 CAPRIN1 CAPZA1 CARM1 CASC3 CASP7 CASP8 CBLL1 CBR1 CBX1 CBX3 CCAR1 CCAR2 CCDC12 CCDC124 CCDC22 CCDC8 CCDC86 CCDC88A CCDC93 CCNT1 CCT2 CCT3 CCT4 CCT5 CCT6A CCT7 CCT8 CD2BP2 CDC16 CDC37 CDC40 CDC42 CDC5L CDC73 CDK1 CDK12 CDK5 CENPF CEP290 CEP350 CEP70 CFAP20 CHCHD2 CHCHD3 CHD1 CHD4 CHERP CHTOP CIAO1 CIAO2B CIRBP CKAP2 CKAP4 CKAP5 CLASP2 CLCC1 CLIC1 CLIC4 CLINT1 CLK3 CLK4 CLN6 CLPP CLPTM1 CLPTM1L CLPX CLTA CLTB CLTC CMAS CMSS1 CNIH4 CNOT1 CNOT10 CNOT11 CNOT7 CNP COMMD2 COMMD3 COPA COPB1 COPB2 COPE COPG1 COPG2 COPS4 COPS6 COX5A COX5B COX6A1 COX6C COX7A2 COX7C COXFA4 CPD CPNE3 CPSF1 CPSF2 CPSF3 CPSF6 CPSF7 CPT1A CRNKL1 CSDE1 CSNK2A1 CSNK2B CSPP1 CSTF1 CTBP1 CTNNB1 CTNNBL1 CTPS1 CTPS2 CTR9 CUL1 CWC15 CWC22 CWC25 CYB5A CYB5B CYB5R3 CYC1 CYFIP1 CYFIP2 CYRIB DAP3 DAZAP1 DBN1 DCAF1 DCAF7 DCD DCK DDA1 DDAH2 DDB1 DDI2 DDOST DDX1 DDX17 DDX18 DDX19A DDX19B DDX20 DDX21 DDX23 DDX24 DDX39A DDX3X DDX41 DDX42 DDX46 DDX47 DDX5 DDX50 DDX52 DDX56 DDX6 DEK DGCR8 DHCR7 DHX15 DHX30 DHX36 DHX38 DHX40 DHX57 DHX9 DICER1 DIDO1 DIMT1 DIS3 DLD DLG5 DLGAP5 DMD DNAH9 DNAJA1 DNAJA2 DNAJA3 DNAJB11 DNAJB6 DNAJC10 DNAJC21 DNAJC7 DNM2 DNMT1 DOCK11 DOCK4 DOCK7 DPM1 DPP9 DPY30 DRG1 DSC1 DSC3 DSG1 DTNA DYM DYNC1H1 DYNC1LI1 DYNC1LI2 DYNC2H1 DYNLL1 DYNLRB1 E2F7 EBNA1BP2 ECHDC1 ECPAS EDC4 EDRF1 EEF1A1 EEF1D EEF1E1 EEF1G EEF2 EFTUD2 EIF1AX EIF2A EIF2AK2 EIF2S1 EIF2S2 EIF3A EIF3C EIF3D EIF3E EIF3F EIF3G EIF3I EIF3J EIF3K EIF3M EIF4A1 EIF4A3 EIF4B EIF4E EIF4G2 EIF4G3 EIF4H EIF5 EIF5A EIF5B EIF6 ELAC2 ELMO2 ELOA ELOB ELOC ELOVL1 ELP1 ELP2 EMC8 EMD ENO1 ENY2 EP300 EPB41 EPB41L2 EPHX2 EPPK1 EPRS1 ERGIC3 ERH ERLEC1 ERLIN2 ERP44 ESYT1 ETFA EWSR1 EXD2 EXOC4 EXOC6 EXOC8 EXOSC1 EXOSC10 EXOSC6 FABP5 FAF2 FAM120A FAM133B FAM162A FAM32A FAM91A1 FANCD2 FARSA FARSB FASN FAU FBL FBP1 FBXO9 FDPS FEN1 FIP1L1 FKBP4 FKBP5 FKBP8 FLAD1 FLG FLG2 FLII FLNA FLNB FLNC FMR1 FOXP4 FPGS FRG1 FSCN1 FTSJ3 FUBP3 FXR1 FYTTD1 G3BP1 G3BP2 G6PD GADD45GIP1 GAK GALK1 GAPDH GAR1 GART GATAD2A GATAD2B GATD3 GCN1 GDI2 GEMIN4 GEMIN5 GEMIN6 GEMIN8 GFM1 GID8 GIGYF2 GIT1 GLE1 GLG1 GLRX3 GLUD1 GMFB GMPPB GMPS GNL3 GNL3L GOLGA3 GOSR2 GPATCH2L GPATCH4 GPD1L GPN1 GPRASP2 GRB10 GRSF1 GRWD1 GSPT2 GSTO1 GTF2B GTF2H2C GTF2I GTF3C3 GTF3C4 GTF3C5 GTPBP4 GUF1 GYS1 H1-10 H1-2 H2AC12 H2AC8 H2AZ2 H2BC21 HACD3 HACL2 HADHA HADHB HAT1 HAX1 HBA1 HBB HBS1L HDAC1 HDAC2 HDDC2 HDX HEATR1 HEATR3 HECTD1 HECTD3 HELLS HELZ HERC1 HGH1 HIBCH HINT1 HK1 HK2 HLA-A HLA-DQA1 HM13 HMCES HMGB1 HMGN2 HMX3 HNRNPLL HNRNPUL1 HNRNPUL2 HOMER1 HOMER2 HOMER3 HOXA5 HPRT1 HPX HRNR HSD17B12 HSDL2 HSP90AA1 HSP90AB1 HSP90B1 HSPA1A HSPA2 HSPA4L HSPA5 HSPA8 HSPA9 HSPD1 HSPE1 HSPH1 HTATSF1 HUWE1 IARS1 IDH2 IDH3A IDH3B IDH3G IFRD1 IFT57 IGBP1 IGF2BP1 IGF2BP2 IGF2BP3 IGF2R IK ILF2 ILK ILKAP IMMT IMP3 IMPDH2 INA INPP5K INTS3 INTS9 IPO4 IPO5 IPO7 IPO8 IPO9 IQGAP1 IRS4 ISY1 ITPA IVNS1ABP JAK1 JAKMIP2 JMY JUP KDM5B KEAP1 KHDRBS1 KHDRBS3 KHSRP KIF11 KIF14 KIF16B KIF1B KIF21A KIF23 KIF5B KIFBP KLC2 KLC3 KLC4 KLHL11 KMT2A KPNA1 KPNA2 KPNA3 KPNA4 KPNB1 KPRP KRI1 KRR1 KRT1 KRT10 KRT14 KRT16 KRT18 KRT5 KRT71 KRT77 KRT9 KSR1 KTN1 LAGE3 LARP4 LARP4B LARS1 LAS1L LBR LDHA LDHB LETM1 LGALS3 LIG3 LIMD1 LIMS1 LIN28B LMAN2 LMF2 LMO7 LONP1 LRCH3 LRPPRC LRRC1 LRRC47 LRRC59 LRWD1 LSG1 LSM12 LTA4H LTN1 LTV1 LUC7L LUC7L2 LUC7L3 LYAR LYPLA2 MAD2L1 MAEA MAGED1 MAGED2 MAGOHB MAP1B MAP2K7 MAP7 MAP7D1 MAPK8IP3 MARCKS MARK3 MAT1A MAT2A MAX MBD3 MCM2 MCM3 MCM4 MCM5 MCM6 MCM7 MDC1 MDN1 MDP1 MED19 MED22 METAP2 MFAP1 MGA MID1 MIF MKRN2 MLF2 MLLT11 MMS19 MOGS MOV10 MPDU1 MPRIP MRE11 MRM3 MRPL1 MRPL10 MRPL11 MRPL12 MRPL15 MRPL18 MRPL21 MRPL23 MRPL24 MRPL27 MRPL28 MRPL3 MRPL30 MRPL37 MRPL38 MRPL39 MRPL4 MRPL40 MRPL41 MRPL44 MRPL45 MRPL46 MRPL47 MRPL48 MRPL49 MRPL50 MRPL55 MRPL58 MRPL9 MRPS10 MRPS14 MRPS16 MRPS17 MRPS18A MRPS18B MRPS21 MRPS22 MRPS23 MRPS25 MRPS27 MRPS28 MRPS31 MRPS34 MRPS35 MRPS7 MRPS9 MRTO4 MSH2 MSH6 MST1 MSTO1 MT-ATP6 MT-CO2 MTA1 MTA2 MTA3 MTHFD1 MTHFD1L MTMR14 MTMR6 MTREX MTX1 MYBBP1A MYCBP MYEF2 MYH10 MYH14 MYH15 MYH9 MYL12A MYL6 MYL6B MYO18A MYO1B MYO1C MYO1D NAA15 NAA25 NACA NAE1 NAIP NAMPT NAP1L1 NAP1L4 NARS1 NASP NAXE NCAPD3 NCAPG NCAPH NCBP1 NCBP3 NCOA5 NCSTN NDRG1 NDUFA10 NDUFA3 NDUFA5 NDUFA8 NDUFAF4 NDUFB10 NDUFB11 NDUFB2 NDUFB7 NDUFS1 NDUFS2 NDUFS3 NDUFS5 NDUFS8 NDUFV2 NEDD8 NEFL NEFM NELFB NEURL4 NIPBL NKAP NKAPD1 NKIRAS2 NKRF NLE1 NMD3 NME2 NOB1 NOC2L NOL11 NOLC1 NOM1 NOMO2 NONO NOP14 NOP2 NOP56 NOP58 NOSIP NPEPPS NPM1 NPM3 NRAP NSDHL NSF NSMCE2 NSRP1 NSUN2 NT5C2 NTPCR NUB1 NUCLEOLIN NUDC NUDT21 NUP107 NUP133 NUP153 NUP155 NUP160 NUP188 NUP205 NUP214 NUP37 NUP43 NUP50 NUP62 NUP85 NUP88 NUP93 NUP98 NVL NXF1 OAT OBI1 OCIAD1 OCRL OGT OPA1 OSBPL8 OSTC OTUB1 OTUD4 OTULIN OXA1L P4HB PABPN1 PAF1 PAFAH1B1 PAIP1 PANK4 PAPSS1 PAPSS2 PARP1 PCCB PCGF1 PCGF6 PCID2 PCNA PCYT1A PDCD11 PDCD5 PDE12 PDHA1 PDHB PDIA6 PDS5A PDXDC1 PELO PES1 PEX14 PFAS PFKFB2 PFKFB3 PFKL PFKM PFKP PGAM5 PGK1 PGLS PGM1 PGM3 PGP PGRMC1 PHB1 PHF3 PHF5A PHF6 PHGDH PHKG2 PHLDB2 PIK3C2A PIK3R1 PIK3R4 PITPNA PITPNB PITRM1 PJA2 PKM PLAA PLAGL2 PLP2 PLPBP PLRG1 PLS1 PLS3 PMPCB PNMA2 PNN POGZ POLA1 POLA2 POLD1 POLD2 POLDIP3 POLR1A POLR1B POLR1C POLR1G POLR2A POLR2B POLR2C POLR2E POLR2H POLR2I POLR2J POLR2K POLR2L POLR3B POLR3E POLRMT POM121 POP4 POR PPIA PPID PPIE PPIG PPIH PPIL1 PPIL2 PPIL3 PPIL4 PPIP5K1 PPM1B PPME1 PPP1CA PPP1CB PPP1CC PPP1R10 PPP1R12A PPP2CA PPP2R1A PPP4R1 PPP4R3A PPP5C PPP6C PPP6R1 PPP6R3 PRC1 PRDX1 PRDX3 PRDX6 PRKCA PRKCD PRKCI PRKDC PRMT1 PRMT3 PRMT5 PRPF19 PRPF3 PRPF31 PRPF38A PRPF4 PRPF40A PRPF6 PRPF8 PRPH PRPS1 PRPS2 PRPSAP1 PRPSAP2 PRRC2A PRRC2B PRRC2C PRUNE1 PSIP1 PSMA1 PSMA2 PSMA4 PSMA6 PSMB2 PSMC1 PSMC2 PSMC4 PSMC5 PSMD1 PSMD10 PSMD11 PSMD12 PSMD13 PSMD14 PSMD2 PSMD3 PSMD4 PSMD6 PSMD7 PSMD9 PSME3 PSMF1 PSMG1 PSPC1 PTCD3 PTMA PTPN1 PTPN23 PTRH1 PTRH2 PTS PURA PWP2 PXDN PYCR1 PYCR3 PYGB PYGL PYM1 PYROXD1 QPCT QPCTL QRICH1 RAB10 RAB11A RAB1A RAB1B RAB3GAP1 RAB5C RABGEF1 RABL3 RAC1 RACK1 RAD21 RAD50 RAI14 RALA RALY RAN RANBP1 RANBP2 RANGAP1 RAP1GDS1 RARS1 RBBP4 RBBP6 RBBP7 RBFOX1 RBM14 RBM15 RBM15B RBM17 RBM22 RBM25 RBM26 RBM27 RBM3 RBM34 RBM39 RBM4 RBM5 RBM6 RBM8A RBMX RBX1 RCC1 RCN1 RCN2 RDH11 RECQL REPIN1 RFC1 RFC2 RFC3 RFC4 RFC5 RIC8A RIF1 RING1 RIOK1 RNF126 RNF138 RNF2 RNH1 RNPEP RNPS1 RO60 ROCK1 RP1 RP9 RPA1 RPA3 RPAP2 RPAP3 RPL10 RPL10A RPL11 RPL12 RPL13 RPL13A RPL14 RPL15 RPL17 RPL18 RPL18A RPL19 RPL21 RPL22 RPL23 RPL23A RPL24 RPL26 RPL26L1 RPL27 RPL27A RPL28 RPL29 RPL3 RPL30 RPL31 RPL32 RPL34 RPL35 RPL35A RPL36 RPL36A RPL36AL RPL37 RPL37A RPL38 RPL4 RPL5 RPL6 RPL7 RPL7A RPL8 RPL9 RPLP0 RPLP1 RPLP2 RPN1 RPN2 RPRD2 RPS10 RPS11 RPS12 RPS13 RPS14 RPS15 RPS15A RPS16 RPS17 RPS18 RPS19 RPS2 RPS20 RPS21 RPS23 RPS24 RPS25 RPS26 RPS27 RPS27A RPS27L RPS28 RPS29 RPS3 RPS3A RPS4X RPS5 RPS7 RPS8 RPS9 RPSA RRBP1 RRP1 RRP12 RRP15 RRP1B RRP8 RSL1D1 RSRC1 RSRC2 RTCA RTCB RTF2 RTRAF RUSC2 RUVBL1 RUVBL2 S100A8 S100A9 SACK1H SAE1 SAFB SAFB2 SAMHD1 SAP18 SAP30 SARNP SART1 SART3 SATB2 SBDS SBF1 SBSN SCAF4 SCFD1 SCYL2 SDE2 SDF4 SDHA SDHAF3 SDHB SEC11A SEC13 SEC16A SEC22B SEC23A SEC23B SEC23IP SEC24B SEC24C SEC31A SEC61B SEH1L SENP3 SERBP1 SERPINH1 SETD1A SF3A2 SF3B1 SF3B2 SF3B3 SF3B4 SF3B5 SF3B6 SFXN1 SGK3 SHMT1 SHMT2 SIPA1L2 SKA1 SKIC2 SKIC3 SKP1 SLAIN1 SLAIN2 SLC1A5 SLC25A1 SLC25A10 SLC25A11 SLC25A12 SLC25A13 SLC25A3 SLC25A4 SLC25A5 SLC25A6 SLC2A1 SLC3A2 SLFN11 SLIRP SLIT2 SLU7 SLX9 SMARCA4 SMARCA5 SMARCAD1 SMARCC1 SMARCC2 SMARCE1 SMC2 SMC3 SMC4 SMCHD1 SMU1 SND1 SNRNP27 SNRNP40 SNU13 SNX27 SNX9 SORT1 SPART SPATS2 SPEN SPIN1 SPIN2A SPOUT1 SPRR1A SPRR2A SPTAN1 SPTBN1 SPTBN2 SPTLC1 SRP14 SRP19 SRP54 SRP68 SRP72 SRP9 SRPK1 SRPRA SRPRB SRRM2 SRRT SRSF1 SRSF10 SRSF11 SRSF2 SRSF3 SRSF4 SRSF5 SRSF6 SRSF7 SRSF9 SSB SSBP1 SSR1 SSR2 SSR4 SSRP1 SSU72 STAT1 STAT3 STAU1 STEEP1 STK25 STK26 STK3 STK38L STOML2 STRAP STRN STUB1 SUCLG1 SUCLG2 SUGP2 SUGT1 SUMO1 SUMO2 SUPT16H SYNCRIP TAB1 TAB2 TAB3 TACC3 TACO1 TAF15 TAF4 TAGLN2 TARBP1 TARDBP TARS1 TARS3 TASOR TBK1 TBL1XR1 TBL2 TBL3 TCAF1 TCEAL2 TCOF1 TECR TES TET2 TEX10 TFIP11 TGM3 THOC2 THOC3 THOC6 TIA1 TIMM44 TIMM50 TIMM8B TJP2 TLE1 TLE3 TLE5 TMCO1 TMED10 TMED2 TMED5 TMED9 TMEM109 TMEM33 TMEM97 TMOD3 TMPO TMX1 TMX2 TNPO1 TNRC6B TOMM20 TOMM22 TOMM34 TOMM70 TOP1 TOPBP1 TPI1 TPP2 TRA2A TRA2B TRAP1 TRAPPC3 TRAPPC5 TRAPPC8 TRIM21 TRIM25 TRIM28 TRIP12 TRIP13 TRIR TRMT1 TRMT10C TRMT112 TRMT13 TRMT2A TSLIG3A TSNAX TSPAN6 TSR1 TSSC4 TTC4 TTK TUBA1A TUBA1C TUBA4A TUBB TUBB2A TUBB2B TUBB3 TUBB4B TUBB6 TUBG1 TUBGCP6 TUFM TXN TXNDC17 TXNDC9 U2AF1 U2AF2 U2SURP UBA1 UBA52 UBAP2L UBE2E1 UBE2G2 UBE2I UBE2M UBE3A UBR4 UCK2 UFL1 UFSP2 UGDH UHRF1 ULK4 UMPS UNC45A UPF1 UPF3B UQCRC1 UQCRC2 UQCRFS1 UQCRH UQCRQ URGCP UROD USP10 USP11 USP15 USP22 USP24 USP39 USP5 USP7 USP9X UTP18 UTP4 VAPA VARS1 VAT1 VCP VDAC1 VDAC2 VDAC3 VIRMA VPS16 VPS25 VPS26A VPS33B VPS35 VPS45 VPS4A VRK1 VTA1 VTN WAPL WARS1 WDHD1 WDR1 WDR3 WDR33 WDR36 WDR5 WDR6 WDR70 WDR77 WDR82 XAB2 XRN1 XRN2 YBX1 YBX3 YIPF5 YLPM1 YME1L1 YTHDC1 YTHDC2 YTHDF2 ZBTB2 ZC3H11A ZC3H13 ZC3H15 ZC3H18 ZC3H4 ZC3H8 ZC3HAV1 ZCCHC17 ZCCHC8 ZDBF2 ZFR ZGPAT ZMAT2 ZMYM1 ZMYM2 ZMYM3 ZMYM4 ZNF296 ZNF326 ZNF638 ZNF639 ZRANB2
